Paper: PMC11445283
Gene lists read by software from the paper's tables and supplementary files (Rummagene). Names were converted to human gene symbols, whatever the organism studied; row order is not kept.

Column: 12020_2024_3884_MOESM2_ESM.xlsx-S6_sncRNA-protein_correlations-Unnamed_10
Genes (452): A2M, ABL2, ACP1, ACVRL1, ACY1, ADAM9, ADGRG5, ADIPOQ, ADM, ADSL, AFP, AGR2, AIF1, AIMP1, AK1, ANGPT1, ANGPT2, ANGPT4, ANGPTL3, ANP32B, ANXA2, APOA1, APOB, APOD, APOL1, APOM, AREG, ARG1, ARSA, ARSB, ATP5F1B, AURKB, B2M, BAD, BCAR3, BCL2A1, BDNF, BGLAP, BID, BIRC5, BMP7, BMPER, BPI, BTC, BTK, C1QBP, C1R, C5, C6, C7, C9, CA1, CA6, CADM3, CAMK1, CAMK1D, CASP3, CAST, CAT, CCDC80, CCL1, CCL14, CCL17, CCL18, CCL19, CCL23, CCL25, CCL27, CCL28, CCL4L1, CCN4, CD177, CD200, CD200R1, CD226, CD300C, CD36, CD55, CD59, CD5L, CD63, CD80, CD93, CDC42BPB, CDH15, CDH6, CDNF, CFB, CFD, CFL1, CHGA, CHKB, CHRDL1, CHST15, CLC, CLEC11A, CMPK1, CNDP1, CPE, CPNE1, CRK, CRP, CRYZL1, CSK, CST3, CST5, CTSA, CTSB, CTSG, CX3CL1, CXCL1, CXCL10, CXCL11, CXCL12, CXCL16, CXCL5, CYCS, CYP3A4, DAPK2, DDC, DDX19B, DIABLO, DKK1, DKK3, DKK4, DKKL1, DLL1, DPP7, DSC2, DUSP3, DYNLRB1, DYRK3, ECM1, EFNA2, EFNA4, EFNB2, EFNB3, EHMT2, EIF4G2, EIF4H, EIF5A, ELANE, ENO1, ENTPD1, EPHA2, EPHB2, EPHB4, EPHB6, ERBB3, F10, F11, F2, F3, F9, FABP3, FAM107A, FAM107B, FAP, FAS, FCGR3B, FCN1, FCN3, FCRL3, FETUB, FGF10, FGF12, FGF18, FGF20, FGF4, FGFR1, FGFR4, FGR, FLRT2, FLT3, FLT3LG, FLT4, FN1, FRZB, FSTL3, GAPDH, GCG, GDF15, GDI2, GFRA1, GFRA2, GHR, GNS, GOT1, GPC6, GPI, GRAP2, GRB2, GRK2, GZMA, GZMB, HDAC8, HGF, HHLA2, HIF1A, HINT1, HIPK3, HK1, HMGB1, HMGN1, HNRNPA2B1, HPGD, HSD17B1, HSPB1, HSPD1, ICAM2, ICAM3, IDUA, IFNA2, IFNG, IGFBP4, IGFBP5, IGFBP6, IL10RB, IL17RA, IL17RB, IL17RC, IL1A, IL1RAP, IL1RAPL2, IL20RA, IL22RA1, IL2RA, IL3, IL36A, IL36B, IL36R, IL4R, IL5, IL6, IL7R, INSR, ISG15, ISLR2, ITIH4, JAM2, JAML, KDR, KEAP1, KLK14, KLK3, KLK6, KLKB1, KPNA2, KPNB1, KYNU, LCK, LEP, LGALS4, LGALS7, LGMN, LMAN2, LPO, LRRTM3, LSAMP, LTA, LTF, LUM, LY86, LYN, LYPD3, MAP2K1, MAP2K3, MAP2K4, MAPK1, MAPK3, MASP1, MATN2, MATN3, MBD4, MDK, METAP1, MICA, MICB, MMEL1, MMP12, MMP17, MMP7, MMP8, MMP9, MPL, MPO, MRC1, MSN, MSR1, MSTN, NAMPT, NANOG, NAPA, NBL1, NCR2, NCR3, NEGR1, NME2, NOTCH3, NPPB, NRXN1, NSFL1C, NTN4, NTRK3, OCIAD1, OLR1, OPCML, OSM, PA2G4, PAFAH1B2, PAK6, PAPPA, PCNA, PCSK9, PDE11A, PDE2A, PDE3A, PDE4D, PDGFB, PDGFRB, PDIA3, PDPK1, PDXK, PEBP1, PFDN5, PGAM1, PGK1, PGLYRP1, PI3, PIANP, PKM, PLA2G10, PLA2G2A, PLAU, PLAUR, PLG, POR, PPA1, PPIA, PPIB, PPID, PPP3R1, PRDX6, PRKACA, PRKCA, PRKCD, PRLR, PROC, PRSS27, PRTN3, PSMD7, PSME1, PTH, PTK6, PTN, PTPN1, PTPN11, PTPN2, PTPN6, RAC1, RAN, RARRES2, REG4, RELT, REN, RETN, RGMB, RNF43, ROR1, RPS27A, RPS6KA3, RPS6KA5, RPS7, RPSA, S100A12, S100A4, S100A9, SCGB2A1, SEMA3A, SERPINA10, SERPINA3, SERPINA4, SERPINA5, SERPINF2, SERPING1, SFN, SGTA, SHC1, SIGLEC1, SIGLEC14, SLITRK1, SLITRK5, SMAD2, SMAD3, SNAP25, SNX4, SPARCL1, SPHK1, SPHK2, SPOCK2, SPON1, SRC, STAB2, STAT3, STC1, STIP1, STK16, STK17B, SUMO3, TAGLN2, TFF2, TFF3, TFPI, TGFBR2, TGFBR3, THBS4, TIMP2, TKT, TLR4, TNFRSF10A, TNFRSF11A, TNFRSF13B, TNFRSF13C, TNFRSF1A, TNFRSF1B, TNFRSF21, TNFSF14, TNFSF18, TNNT2, TP53, TPI1, TPO, TPT1, UBB, UBC, UBE2I, UBE2N, UFC1, UFM1, ULBP2, UNC5D, VAV1, VEGFA, VEGFD, WFIKKN1, WFIKKN2, WNK3, XCL1, XRCC6, YWHAB, YWHAQ, YWHAZ

Column: 12020_2024_3884_MOESM2_ESM.xlsx-S7_Protein-eGFR_UACR_correl-Unnamed_14
Genes (21): CADM3, CAMK1, CCL27, CCL28, CFD, CST3, CXCL16, F9, HSPD1, NAMPT, NBL1, PDE4D, PDGFB, PLA2G2A, RARRES2, RPS7, SMAD2, SUMO3, TNFRSF1A, UFM1, YWHAQ
